Source: Rummagene, which extracts columns of genes from supplementary tables. Genes are given as human symbols even where the study used another organism, and not in the table's order.

Genes (1786): MAP4K1, TUBA3C, SCNN1G, ACADL, HMCN1, LILRB1, SIAH3, ALB, RIMS2, LHX8, ATP6V1H, SGCZ, TAP1, SNAPC4, HNRNPR, TSPAN12, PCDHB7, COL14A1, OGDH, OSGEP, KIF1B, PLCD4, SLC2A2, ADRA2B, TGFBR1, OGT, KCNA3, SCARA5, NMRAL1, CDK14, LMX1B, NPAS4, OR4M1, GBA1, DYRK1A, DNAJC30, UNC5D, DDX11, LRCH3, SLC2A9, PRUNE2, IGSF10, RTN4R, OR51T1, EHMT1, PLEKHG2, LYZ, NUAK2, RSPO1, TUBA1B, RRAD, SMYD4, PDZRN4, ALAS2, ZFP42, TULP4, ZNF215, GLB1L, EIF3A, POU2F1, SP140, DOCK4, SH3GL1, ZNF569, ERBB3, KIF26B, GLYATL1, CCDC190, WFIKKN2, AFMID, PLA2G2C, PHLDB3, SPTA1, PIK3R5, AZU1, ERCC4, RASGRF1, FNDC1, CCNP, DVL3, ZNF335, KDM5B, OR5T3, NCAPH, DLL4, GPAT2, TANC2, PDE10A, EPHA7, OMD, TRIM42, KRTAP4-3, ADGRG4, CACNA1I, SLC5A3, ZNF804A, DENND5A, ITGAL, ADGRA3, ONECUT2, AVPR1A, NEBL, SKIC3, TOP1, DSCAM, CERCAM, SLC5A12, IFT140, NRF1, ACTBL2, DYNC2H1, COL5A3, CTNND1, OSR1, TMEM132E, CDH7, HTR2A, RBM12, DGKI, TPTE, PTPN13, MYL9, OR8B2, KLHL14, ALDH16A1, GPR18, MYH15, APOL5, NTF3, SRGAP1, CSF3R, BACH1, PTDSS1, CHRNA7, POU5F2, GRM2, STXBP4, ZNF700, DOCK11, FAM133A, FKBP6, NEB, GTF2IRD2B, BUB1, PRM1, DNMBP, DMD, TEP1, RSRC2, CNGA3, HLX, KLK13, PLEKHH1, TMX3, MMP9, PFKM, SLIT2, MS4A1, ADAM22, HAUS5, INSR, CPPED1, DAB2IP, MUC5B, PAQR4, DUOXA2, FBXL5, PC, ARHGAP5, FREM2, KLC2, TNFRSF10A, DOP1B, RBMS1, NOTUM, EIF4G1, PDS5B, HCN4, DRP2, GOLPH3, ZXDB, ADGRA1, SMAD2, GUCY2F, PRSS35, MAGEA3, KIF16B, RHOA, SERPINA7, USP26, XPO5, ZNF507, FILIP1L, SSBP4, ZSCAN21, MAST4, GADL1, SLC36A3, ABCA12, PMEPA1, TSPOAP1, PIK3CB, CACNG3, AK7, PXK, BMERB1, ATG2A, ZNF362, PLEK, RAD54L, PABPC3, PRDM11, CCND2, HYDIN, WIPI2, AMFR, ZNF382, NUDT21, SCN1A, GPR83, KDM4C, NR2F1, KLF5, STAB1, TNIK, CLCN6, OR8J3, PCDHGB6, ACSS3, RET, POPDC1, SH3TC1, FKBP5, DNAJC4, SAE1, CLU, WDR37, POTEE, IFI44, ARHGAP28, RASGRF2, APOB, ERO1A, DSEL, DHX8, NLRP8, KCTD8, MC3R, KRT74, INPP4A, WNT7B, BTG2, CLTC, HECW2, ATP12A, ENTPD2, TMEM200A, GABRB3, PSKH1, PRH2, CPNE5, PCDHGA6, FHIP2A, NEIL2, BOC, ARFGAP1, TFDP1, ALOX15, DEK, ST3GAL2, KCNA4, KCNH3, ZNF441, LINGO1, FDX1, DNAJC13, ANKRD39, WDR33, PTPRT, ASB1, SLC8A3, ERBB4, EED, CHML, AXIN1, GARIN3, SLCO5A1, ZNF554, DCX, SLC12A5, EPPK1, ITPR2, ANAPC4, BEND2, SETD5, OR11H12, ANXA1, GPHN, COX7B2, WNT6, VPS29, PSD, UGT3A2, TG, ARHGEF17, NOL4L, POM121L12, DCHS2, TMT1A, CHRNA1, TDRD1, GRM8, LRP2, GRIN2D, DDX46, CCNT1, CTSS, RPS6KB2, OR10X1, SESTD1, KRT34, L3MBTL4, HABP4, VPS13D, LPAR3, SPATA9, HSDL1, DNAH1, TMEM161B, TMEM67, GGCX, BFAR, SAMD9, RYR3, GPI, P4HA1, MKNK2, CDR2, KCNA5, RUNX1T1, LRPAP1, NEURL4, KIAA0408, RALGAPA1, ERBIN, ABCC6, PYROXD2, CMYA5, HEXIM1, TMEM151A, RBM17, FBN1, BIRC6, ZNRF4, ALDH1L2, DPYSL5, FDPS, SYNE1, CAPRIN2, CPT1A, CEP72, SBF2, PDZRN3, ZKSCAN3, GALC, CYLC1, TNKS, KRT38, ITGA6, HOMER2, PTPN14, DSCAML1, CRHR1, LCP1, MYH7, ALX4, ARAF, ARMH3, PLEKHH3, STX11, KCNG4, DDX47, OTOP3, SLCO6A1, DOCK1, PADI3, AKAP6, MYH1, SRC, CUX2, FLG, TMEM82, SLC12A6, TMC5, VSIG1, SEZ6L2, MYT1L, UNC13A, HIPK4, RAB27A, ADPRS, STIM2, NUP62, DNAH17, LYST, HHATL, ABCB5, FOXN1, CLSTN2, AQP7, ADGRV1, KRTAP6-1, DRG1, IGSF8, ABCC1, RERE, USP51, SLC35B3, LPCAT3, NLRP3, LHFPL2, MORF4L1, ASH1L, FTHL17, PABPC1L, SPNS3, TYR, DCLRE1B, PLEKHH2, PCDH9, OR5I1, TMTC3, PSME4, TRIP11, ASB15, TRPM4, PMS2, MYOM2, PKNOX2, TRPM2, CACNA1C, EPO, ARSF, CACNA1B, SLC12A2, ABCA13, COL5A1, RANGAP1, LPA, IRS4, KIF18A, PRIM1, ADAMTS5, NCAM1, USP2, CYP2J2, RNF43, DNMT3A, C9, SIGLEC1, ZFAT, RANBP3, YLPM1, HK2, ABCA1, TMCC1, OXTR, GAS7, ZFC3H1, CELF6, MUC16, RACGAP1, CGNL1, TNPO2, SPRYD3, SPTAN1, OPCML, GPAM, SPOCK3, PCDH17, SALL3, GPATCH3, HIF3A, TNRC18, EPB41L1, CYP1A1, CEP83, ATP2B1, NRK, ZMAT1, LMTK3, TPO, VPS13A, DNAH10, THAP12, OR10A5, ADGRL3, CCDC39, MRPS2, GRK7, SIGLEC7, PCDHA2, TET2, PKD1, SLC18A2, VTN, ST18, LRBA, FOXF1, FMO1, LRIT1, DIP2A, NFAM1, ZNF217, ZFPM2, LHX5, PKHD1, ZMAT4, LGMN, CLCN5, TEKT4, IGSF22, CDHR2, ELOVL2, BCL7A, ROBO3, FAM47C, MAP3K9, RBBP8, ZZEF1, BTF3, MUC1, FUT9, SERPINB2, CRNN, LRRC27, SIGIRR, SORCS3, TMEM270, PSG3, FABP12, OSBPL1A, TLL2, KEL, TRPV6, GLMN, CARD19, SCN7A, GLIS3, RALYL, SMPD4, RBM24, ATP10A, ZNF585A, KIR3DL1, ARMC7, DTL, ACE, MICAL2, TRRAP, ZNF613, TLR6, NPHP1, KLK4, ADD3, HEATR1, MUTYH, CSMD3, ERI1, RASSF2, SLC9A5, ZNF28, DCAF17, AMZ2, ALPK2, ZPR1, PKD1L2, POLR2A, AHR, NOTCH4, MPP4, RND1, BCORL1, DMP1, GRB14, CSMD1, KRT26, KIAA0586, OR2L2, RPL14, ZNF385B, AJAP1, TPSD1, EPB42, PCDHA7, EPS8L2, OBSL1, DAAM1, HAP1, ASPM, SQSTM1, ZFYVE26, ACP4, OR2T1, VWF, ACTR8, TANC1, SLC15A1, NSD3, KNDC1, ARIH1, PITPNM2, STXBP5L, IQCF2, NLRC5, PKDCC, IRX6, CXCR2, H2AC6, ZFYVE16, ZNF773, USP44, TMC3, DOCK8, TACC2, USP29, SLFN5, FBN3, ST6GALNAC5, SI, RNF34, RELCH, ADAM20, ZNF688, FOXO3, SFXN4, NOX4, PRELID3B, GLB1, CNOT3, RYBP, ZNF521, MAP2K3, OR12D2, ENTPD4, DNPEP, ADARB1, SEMA3A, GNAS, EGR1, OR9Q2, ARAP1, PMS1, OSBPL10, CORO2B, CYLD, OGFR, ZNF790, NOC4L, PTPDC1, MMP13, PRDM12, ARMC3, NCOR1, THSD4, DSG3, PSMB11, UBASH3B, CPNE4, PRKACG, AOPEP, DLGAP2, PRDM2, PCDH19, AQP4, PCDHGA3, CHST15, DNM1L, MXRA7, DEPDC1, CEACAM3, WTAP, KDM6A, MUC17, PFAS, COL6A6, CHMP1A, CIT, PLSCR2, AGXT, KLHL38, OR52A1, LZTS2, PLEKHA5, STAU2, ZNF174, PIK3C2B, CBLL2, SEC31B, PIGM, ADGRB1, PDCD11, ZFP82, PPIP5K1, IVL, RGL1, GTPBP2, COL25A1, ZNF473, RAD21, HKDC1, FMN2, CEACAM4, KDM6B, GLI2, OR5H14, EPHB1, SSBP3, IZUMO1, ZNF227, GALNT5, MATN1, GFPT1, IFI44L, KRT78, PLD2, GOLGA3, RPL28, GDF9, FNDC3B, PTCHD1, SCAND3, LYZL4, CIP2A, PDYN, KCND1, CFAP410, SAMD7, C3, MEFV, GEMIN5, SLC12A7, SMPD1, NUP210, NEUROD6, POU4F3, ZC3H12C, COL6A2, DNASE1, KIAA0319, B3GALT2, CSPG4, ACTC1, DNAH11, HR, COPS4, CACNA1D, ENAM, SLC8A1, MARK1, CCDC27, LCE2C, TAS2R42, ATP9A, UGGT2, SPARC, TNXB, OR51I2, DHRS9, KLB, LAMB2, RSBN1, OR10G7, RPL15, RYR2, PPP1R16B, PDE4DIP, OR10G9, COL23A1, CTNNA3, ATL2, ABTB3, PTCH1, BCLAF1, CRIM1, RCAN2, UMODL1, PRDM4, CDHR1, ANXA7, DSC3, NF1, KCNB2, SEMA3G, CELF4, SACS, DUSP6, OR5M3, CARMIL2, CHRNA9, MYL3, LAMA1, SLAIN2, TAS2R8, SPHKAP, FBXW2, DNMT3B, RIMS4, GTF3C3, TATDN2, PIGO, GOLGA1, SYT1, ESRRG, LZTS1, JAKMIP1, ULK4, PCDH10, DPP6, SERPINA3, RREB1, OR2G2, CFAP47, ZNF789, TUBGCP3, PUM2, CTSG, ANAPC2, BMP1, EIF4ENIF1, GTPBP10, CPNE2, EVI2A, GPRC5B, SQLE, WSB2, PRKCA, IRAK3, GJC3, ADGRA2, FPR1, CDK13, SCN2A, DET1, COL22A1, ADNP, SPOCK1, ATP8B3, IMPG2, TEAD2, E4F1, TPRG1, TTK, SLC6A3, SACK1H, FNDC11, OR51A7, TGM4, LGR6, FAM47A, SLC22A5, GABRA5, EEF2, FAT2, PRR35, TIMM50, LAIR1, PRTFDC1, OR2Z1, XYLT1, OPRD1, KALRN, SYNJ2, PDHA2, KRAS, CHD6, ISY1, FCGBP, CELSR3, GUCA1B, NPEPPS, ALG13, CACNA1H, MUSK, SPANXC, CXCR1, SYT12, SRPK1, FLNA, SETBP1, NHS, DENND4C, SEZ6L, OR4S2, GDF6, TSC2, CNKSR2, ACAN, PPP2R5C, SH2D3C, FLT4, CLEC2D, YIPF7, EPB41, NOS1, ZFHX3, MED12L, ABCA9, RCOR1, RHOT2, GRID2, ZNF500, BMP2, STK3, ZFYVE9, SLC38A12, SLC39A12, TGM5, RNF114, DMXL1, CNPY4, GPR179, ELP4, HTR2C, MED14, KCND2, FCRL2, TCEAL2, ADCY9, RASA2, ESAM, LRRN3, CPE, ZNF675, NCBP2, FSD2, GPR151, TTBK1, TTN, TCN2, CSMD2, CDC25A, UNC50, TRIM28, BCAN, VWC2, ADAM30, CCNO, HIP1R, GPR12, MAGI2, KLHDC8A, HMGCR, DKC1, TNFRSF9, PDZD2, NCKAP5, AFDN, TTLL8, MYO7B, PLCD3, CDC20B, LDB2, HM13, MAEA, KDM3B, DHRS4, OSBPL8, OR5M11, HMGB2, TMEM45B, SLITRK5, PLEKHA4, KIF4A, BMAL2, HCN1, ZFP36L1, OSBPL6, PCOLCE, TTC17, TNR, BAHD1, DAND5, SLC9A3, CECR2, HERC2, CNGA4, ARG1, PRPF4, FREM1, OR7D2, OR13F1, GUCY2D, CDH26, TTLL12, GPR176, SLC22A11, PRKDC, ZNF581, ACTRT1, BRWD1, ACCS, PSTK, TPCN1, DHRS2, WDR90, MAP1LC3A, CREB5, PKLR, S1PR1, DENND2C, JADE1, CALN1, NPAT, EEF1A1, MOGS, LUM, HCLS1, FAM8A1, HPN, WNK4, TMEM116, SUGT1, GATA2, ZDBF2, TRH, ODC1, NOBOX, SCN5A, ERCC2, KIF1A, PEAK3, PRKN, RAB3IP, CD86, MLXIP, AGBL4, DYSF, FBXO45, CYP2A7, TBC1D1, ITSN2, MYO9B, ZEB1, LY86, COL6A3, GSTM5, CBL, GRHL2, ANKS1B, ZNF536, GPRC6A, IRS2, NR0B1, TLN2, PLXNB3, ICE2, MBD6, OCA2, ADAMTS16, SULT2B1, LRRC2, SCD5, ZNF148, KBTBD6, CHMP4C, OR51I1, FAT4, PKD1L1, ZNF804B, PLCL2, PLCD1, GREB1, PLEKHB1, ADAMTS2, ACOT12, COASY, NPY5R, OR1K1, PPIL1, CD6, GRSF1, TEKTL1, OR51F2, DOCK9, TOPBP1, ROCK1, VDAC1, INF2, ANGPTL7, KEAP1, DHX58, MGAT5, FBXO40, COL20A1, OR4F6, CNTNAP2, SCN9A, NUAK1, LOX, DMRT2, USP37, DLGAP1, SLIT1, ZNF628, NEK10, P2RY12, GPAT3, OTX2, BTN2A2, NPHS2, OR5H1, MYH4, GPR26, SNCAIP, ENTPD8, ATP4A, FLNC, OR1C1, OR1N2, PTPRS, RXRG, SLC6A15, PLA1A, TNC, UPF1, MMS19, PGC, PAG1, ADAMTS15, PCYT1A, TLE2, PANK2, PCDHGA2, TTC27, FLNB, RFTN1, THADA, CPAMD8, ADCY1, PTCH2, SLC12A3, ANAPC7, DDI2, ATRIP, PEPD, DDX31, AMPD2, CRB1, FN1, HMGXB4, LRRC7, ATM, OR52K2, PRMT8, SRRM4, ANTXR1, OR6C6, LEPR, PPP2R1B, CCDC9, CHD8, KCNA6, ATP2A1, TOX2, RNF152, TLR9, NBEAL2, RCSD1, NIPBL, VPS33B, XRRA1, SF3B1, DNASE1L1, TMEM79, ZNF99, RPS6KA6, STON2, PRPS1L1, LMAN2L, KIF3C, ARHGEF11, ZC3HAV1, GRM1, PAQR3, PRPF8, OR7D4, ENY2, ABCB1, SLC30A1, AZGP1, GATA3, ASB9, SVEP1, PPP1R1C, AFF2, ZNF423, ZNF662, AP2B1, DPP3, DOCK10, KCTD19, CREBZF, PRRX2, ALDOB, GALR1, DENND2D, MBTPS1, AHNAK2, ST8SIA5, SFXN3, GAD1, VGLL3, ERICH3, VWA3B, LMF2, ZNF835, PPP4R1, HECW1, CDH11, MTMR6, AIRE, TPD52L1, FBXW10, CAND1, AP3B1, ACR, SST, MUC2, SLC6A4, GLRA1, DSPP, ARID1A, POU4F2, FAM171B, PPP1R3A, MAGEB2, DOCK2, DSC1, VLDLR, TCERG1L, LRP5, MYO3B, RGMA, LHX3, FOXP2, KSR2, BMX, STAP2, PANX1, NALCN, ITGA2, AGBL1, NPHP3, PSG6, ROCK2, NCOA2, MCM5, MYT1, CSPP1, DBH, STIL, OR10S1, ZNF184, QRICH2, CDKN2A, HOXA3, ZNF365, JCAD, COL1A2, SUSD4, LRP1, GLCE, SERPINB5, SEPHS2, GPR142, SCRIB, CABIN1, TRIP12, ARHGEF10, CPAP, F13A1, DNAI2, MYO16, DPY19L3, IL22RA1, ANKRD24, GM2A, SPESP1, EPC2, DSG2, SLC25A6, UMOD, CDC14A, UBL7, CCDC81, BCAT2, SLC16A13, TCF4, MEGF8, IQCB1, MDGA2, ADAMTSL3, NOP53, TBXT, ETF1, CRYGD, SP4, E2F3, RNF8, STAG2, FIBCD1, RPRD2, MC5R, SYNE2, PCDH11X, PRPF39, PES1, APC, PER1, CCDC120, LTBP1, TEX14, BECN1, GTF3A, LSR, SCN3A, TERT, ACTL9, PRSS36, ZNF491, KIF26A, CACNA2D3, ACE2, EPB41L4B, BANP, FSCN1, SIK3, TRPV4, PIK3CG, OR5B17, SLC1A6, PCNX2, KRT76, L2HGDH, INPP5F, PLAA, ILF3, TRIM67, RCC2, CACNA2D4, MYLK, SF3B2, PIF1, SLC22A10, OR11L1, NOTCH1, AMY2A, LILRB2, XIRP2, ASL, TBX15, ZNF114, KCNA1, HELB, TRPC4, UGT2B28, GDF11, KLK1, RETSAT, BRWD3, SIDT2, USP35, MIB1, IYD, SREBF2, CCDC40, CFB, B4GALNT3, PLEC, WRN, MAEL, CEP97, CUX1, GK2, BHLHE22, ODF2, PRIMA1, WASF3, ABCC9, FRY, SORL1, STK32A, CDC73, PALLD, SATL1, CDCP1, ROBO1, PNLIP, ZNF566, LTB4R, RGS12, MAGEE2, RIMBP3, PLA2G4D, PER3, CNTN3, NKD1, DTYMK, DOCK3, PTPRN2, CACNA1G, DIAPH2, TBC1D23, FGF18, RUSC2, KCNA2, RPA2, ADCK5, ZNF709, ANKRD28, MRPS30, ZNF404, PWP1, ELF3, CDH17, NRXN1, CCT8L2, KHDRBS3, ABCB8, CEP135, ANKRD30A, DPYD, NLGN3, CALCA, CRYBB3, GFAP, SLC5A11, TLE3, MTOR, ADCY5, GLDN, FANCA, SIGLEC6, PM20D1, HERC1, CACNA1A, ZNF189, PEG3, RBM38, TACR1, ARHGAP36, ABRA, CUL4B, STARD3NL, CTTN, SESN1, ABAT, DLEC1, DNAH7, SYT15, DMBT1, ATP1A4, PUS7L, NMS, PASK, CNTN4, GDI1, LTBP4, PCDHB13, IL4R, TMEM198, OR5J2, ADAMTS4, CREBBP, OLFML2B, BIRC7, ZC3H12A, PRSS1, ZNF528, KCNC1, CTSK, CYP19A1, FBXL7, FAM135B, SEMA5A, PTPRM, DHX35, KIF17, STEAP3, THSD7B, ERBB2, ARHGAP21, TOP2A, ZNF385D, PCDHGA12, MAGEC1, FOSL2, HAGH, LRRC10, ENTHD1, HIRA, RFPL1, CUL1, OLIG3, ARMCX1, ADCY8, ARFGEF3, KIDINS220, IDH2, BRSK1, RTN4RL1, GRIN2B, AADACL3, GARIN1B, ZBED4, ALMS1, HS3ST6, TRIML1, NAP1L2, CD1B, RORB, ATP5PB, LAMA4, NLRP4, TSPAN11, RBBP6, IRX2, ARID2, SLC25A33, SYNGAP1, FBXW5, OR14C36, MYBBP1A, EFCAB6, MGRN1, PAPPA2, PLXNB2, KRT4, SDSL, OR8K1, ADA2, MAP7D1, ZNF302, GRIK4, POU2AF1, PRPS1, SHC1, OBSCN, DST, HOXA4, ADAM2, ARHGEF6, DNAH3, SARS2, SRPX2, TOR1AIP1, ZCCHC7, PCSK7, LRRCC1, NRN1L, KCNJ12, ZNRF3, ADAM11, PCLO, SBF1, LTBP2, SETD1A, WDFY3, ZNF280D, LRRIQ1, CTDSP1, FSHR, PCDHB12, NAALADL2, LRCH1, SLC3A1, ANK1, KCNT2, KLHDC3, HSPA5, GALNT17, TNIP1, PLXNA2, ZNF831, EXPH5, SGSM1, GCM2, ELN, MUS81, PCNX1, MAGEB1, RIMS1, PTPRJ, PTPN12, LIN28B, ZMIZ2, ZNF558, CPN2, MYO18A, TBL3, UBR2, COX8C, FBXW7, LRIG3, MUC4, TIAM2, PMFBP1, RMC1, PAWR, TP53, NUP42, ALDH3A2, SLC19A1, A1BG, VDAC2, SMYD3, ACTG2, CDC42, TAOK1, SH3TC2, PLD5, PREX1, GAB3, LRRC55, ADAMTSL2, SEMA3D, COL27A1, PCDHA4, KIF24, GPR161, MAP4K2, MALT1, HSPA12A, NEURL1, KCNB1, GMEB2, ELMO1, KRT13, MAPK13, NOP2, SGIP1, KIF5C, BCAS1, TAS2R1, ZNF585B, H2BC17, BAALC, OR51G1, MYLK2, DNAH5, DPP10, CACNA1F, GPR153, PXDNL, SPAG17, NYNRIN, IGF2R, SV2A, IGSF9B, ATP1A2, LRP1B, SLC38A8, FLRT2, ATRNL1, OR4S1, OPRPN, CAPNS1, ANO3, NINL, TIAM1, NPAS3, BCL11A, COL4A5, ACIN1, ATAD2B, ATAD5, IGSF1, C5, TGFBR2, ARCN1, MYO9A, H1-5, ZNF175, MYO3A, PALMD, NTNG2, MECOM, ADGRF4, ASTN1, TRMU, ATG10, ATRX, CNTNAP5, HS3ST4, APBB1IP, PLCE1, TAF5L, ZDHHC5, MYO15A, INTS1, EPHX1, ANKRD13C, DIO3, DHX15, LRRK1, ADGRL4, NHLRC4, OPN1LW, MEP1A, NHSL3, FAT1, GPR135, FOXG1, KBTBD4, ENO1, PSMB4, PCDH15, CAVIN2, TTC21A, CYP4F22, TRIM73, SRPRB, GPC5, MCM2, ATXN10, TBX19, NT5C2, IPO5, MYO18B, COL18A1, TAF1, KCNQ3, TRIM58, LRRIQ3, ADAMTS19, CUBN, TMX2, PROS1, ACAP2, GPR171, TNRC6C, TNN, WNT2, GNAO1, GAS2L2, ETV6, PXDN, CNTN5, AQP9, CYP11B1, MYH13, RMND5B, RAP2B, FURIN, WNT7A, ADRM1, TUT4, ITGAX, HINFP, ZFYVE28, PCDHGB7, FRMPD2, FLVCR1, REV3L, RNF123, ODF1, KCNG3, FAM120C, AKR7A2, FAT3, ARHGAP24, GDPD4, FXYD3, OXR1, OR10A6, GFRA1, CD163L1, ARSI, LYPD3, PRDM16, ZNF780B, SMAD4, EML1, STT3A, TTLL5
Column: 41525_2020_159_MOESM9_ESM.xlsx-IR1_all_mutations-Supplementary_Data_8_Mutations_and_CNAs_associated_with_IR_clusters
Caption: compared the frequency of gene mutations in tumors in the two clusters (Supplementary Data **8**)  Supplementary Data 8

Genes (127): EGR1, NCOR1, SP140, CLTC, APC, KDM6A, CDH11, ZEB1, KSR2, PIK3CG, RAD21, TERT, CDH17, SMAD4, NOTCH4, SMAD2, NCOA2, ERCC2, RET, BIRC6, GATA3, BCORL1, CCND2, PTPRT, PTPN13, NSD3, ERCC4, CDKN2A, FAT4, SETD1A, H1-5, PRDM2, ZNRF3, SF3B1, AFDN, ELF3, IRS4, FAT1, GPC5, KEAP1, DEK, TET2, PRDM16, CUX1, WRN, TP53, CBL, LRIG3, TRRAP, RPS6KB2, FANCA, TGFBR1, MUC4, CYLD, ARID2, ATM, MECOM, LRP1B, MTOR, MUTYH, STAG2, TSC2, SRC, TNC, TGFBR2, KRAS, CDC42, NOTCH1, GNAS, AXIN1, RNF43, NF1, IDH2, ATRX, SH3GL1, PMS1, E2F3, RHOA, INSR, ZNF521, SMYD3, PDS5B, CSF3R, GATA2, TOP1, SETBP1, PER1, ARHGAP5, ERBB2, MUC16, KLF5, DNMT3B, FOXO3, SESN1, ERBB4, PMS2, FURIN, MALT1, ETV6, ARAF, PIK3CB, FBXW7, CREBBP, POU2AF1, CNOT3, EED, ZFHX3, ROBO1, PTPRS, RUNX1T1, CACNA1D, CSMD3, CDC73, ARHGEF10, NT5C2, IRS2, USP44, RYBP, PTCH1, CNTNAP2, BCL11A, ERBB3, ARID1A, STIL, FLT4, EPHA7, DNMT3A
Column: 41525_2020_159_MOESM9_ESM.xlsx-IR1_mutations_cancer-Supplementary_Data_8_Mutations_and_CNAs_associated_with_IR_clusters
Caption: compared the frequency of gene mutations in tumors in the two clusters (Supplementary Data **8**)  Supplementary Data 8

Genes (1784): H1-5, BCOR, CLIP1, FBXW7, AHNAK2, BRCA1, EDF1, C1QB, ANKS3, SH2B1, PTPRE, PKHD1, MRPS14, BDKRB2, MEOX1, TOMM40L, DHRS4, PCSK2, BRAF, UBR4, FSD2, CCAR1, MAP4K5, SCRIB, OTUD6B, TOR2A, PLCB3, ALS2CL, NIPBL, CELF6, WDR62, PTPRF, GPR179, SNX27, TMPRSS15, KCNA6, LRP2, VAX2, PGLYRP2, CDC50B, SEMA4C, TSPAN17, LRRC32, CEP83, SPDYA, PGBD5, CHD3, UROC1, GNB3, COL1A2, KRT82, CCT3, TNS1, GTF3C1, TSHZ3, SH3BP4, NEK1, CD96, USP20, ASTE1, CRYBB1, PLXNB2, SMG7, SERINC1, PHIP, STOX2, FAM13C, POU2F1, KCNH4, LPIN1, NONO, PDZRN3, RPL12, ZNF385D, IFT80, STK11, VRK1, CHEK2, HVCN1, TJP1, NUDT9, CPNE8, TGFBR2, USH1G, GLI1, ZIC3, ATP2C2, SLCO2B1, NPAS3, DIS3L, NELL2, TTN, MYO9B, ZZZ3, ADAMTS16, CD44, FRAS1, CSTF2T, CCR2, BCAM, ELMOD1, HASPIN, DGKI, PFKL, PCDH12, NPAS4, NOD2, ARHGAP4, MMP26, SERPINB10, SARS2, ABLIM1, LIG3, FUT6, EGFLAM, CAVIN1, CPXM2, SPAG16, FAM170A, TEX12, SCN11A, CHRNB4, KRIT1, NFRKB, ABHD8, TEX19, OR10C1, TRPA1, PEX16, KBTBD2, A4GNT, MYH2, ABCB6, MST1R, NUP153, RELCH, MYADM, PHKA2, RNF220, LCMT2, GRK2, ENOX1, ZNF750, PPM1G, ANK1, ZNF350, SALL2, CDH4, CNTN1, VWF, ASTN1, CYBB, GAS7, CHST1, CR2, STK38L, SGO2, SNCAIP, CLCNKB, EPHA8, GNS, PCDH9, DPAGT1, GNA15, RIMS1, NIPA2, ATXN2L, GABPB2, ACADM, FOXN4, CHL1, PCDHA5, PRG4, MEGF8, PLEKHM3, TASP1, PROKR1, CLEC1B, PSMD1, ECD, CD86, LRRC23, JPH3, CDKN2A, HPR, KRAS, RAB3GAP2, ATP5MC3, DUSP16, RBP3, PRAM1, SQSTM1, PURB, EIF4G1, DGUOK, RNF157, DNMT3A, ABCF3, OR51A2, IMP3, PCDHA13, APOA4, LGR4, PRAG1, INSM1, GALNT13, CACNG2, ZNF585B, LNX2, ABCA13, KIF20A, SHANK1, SORCS2, THSD7B, MDM2, LPO, UVRAG, SLC24A2, ATRNL1, SMARCE1, HRNR, ZNF821, PRR5L, CELF5, PIWIL1, PRAMEF1, BCR, IQCB1, SFMBT2, RND3, CYP4B1, JAK1, CACNA1H, ABCC12, HLCS, MYT1L, DISP3, NCAPD3, NYNRIN, HBS1L, TDG, NXNL1, CPAP, MC3R, VPS13D, CPA3, FAM181B, PLIN4, SLC18A3, KLHL32, TAOK2, RNF39, PCDHB1, SLC25A36, RNF180, WWP2, CHML, OR11L1, SCARF1, RNF40, PCSK7, SLC9A6, OBSCN, RIMS4, ARHGAP33, MRPS27, RGS2, LRP1B, HDAC5, WDR89, PCDHGA1, NECTIN3, GALNT10, GABRD, TMEM214, CYP3A5, SLC47A1, MYH7B, ZNF471, HK3, FGF6, CKAP5, ADAM17, WDR6, EWSR1, ZNF483, HELZ, NIBAN1, ANGEL2, NTNG2, TPSD1, ZFHX4, SSBP3, SAG, ANGPTL2, RREB1, EVX2, ADAMTS8, NUB1, DHX38, CD8B, NKX2-8, PCDH15, PIAS2, OR51A7, KDM2B, ATP2B2, PNLIPRP3, JAGN1, DHX33, RNF213, SCN1A, RPS6KA5, MYH11, PCDHA6, LCT, ABCB4, FAR1, VCL, RP1, SPRYD4, GLRA1, SLC10A6, ZNF555, MMP13, IL18RAP, DNAJC2, AGL, CLCA1, ITPR1, ATF5, RGS16, PCDHGB7, ASPRV1, NLRC5, TMEM175, ARRDC1, MAGEA8, ZGRF1, KCNS3, TAFA2, NOSTRIN, TRPV3, ACSL4, CYTH2, CPLANE1, SIPA1L3, B3GALT1, KRTAP11-1, FCN3, DEF8, XKR4, ZCCHC14, ZNF468, PEX12, MNDA, SOX14, UMOD, UBC, CTNND2, L3MBTL2, CLCN3, MOV10L1, GAD2, KLHL1, NRP2, NOP14, USP28, DEDD, ADGRE5, NCLN, LMAN1L, EFTUD2, BARHL2, BTBD7, KCNJ11, USP43, NEU4, NTF3, ZNF516, NRF1, NAP1L3, TSSK1B, PES1, ZFYVE26, GRIN2B, PRL, WNT7B, ZHX2, SLC14A2, CSF3R, ATR, SLIT1, OR4S2, FTL, IRAG1, GALNT6, ARMC9, MED18, ESRP2, PPFIBP1, PTDSS2, ARHGEF3, TM6SF1, C5AR1, GPR21, OR4D9, CNTNAP4, GYS2, DNER, COL4A4, NLRP8, OR4C15, NR6A1, KIFC3, PRTFDC1, ZNF219, ZNF638, ATG2B, ARHGAP10, CELA3A, HAUS8, INTS9, UPK1A, EEPD1, DERL1, MGAM, OR5D13, HECW1, FGFR4, ARMC7, FAT2, MED16, CYP2A6, CLTCL1, PSG8, ANKRD50, NCAPH, H4C16, CIB2, FHOD3, SCAP, JADE2, NFKBIZ, PHLDB2, PKP2, AGBL2, TRPM2, CEP350, PLOD1, UBE2F, EPB41L3, CERCAM, PPP1R16B, OR2A2, PER2, MYH15, WIPI1, XYLT1, KIAA1210, FRYL, LARGE2, GARIN4, DDX47, MACROH2A2, OR8G5, LYPD6B, CGRRF1, COL6A2, BBS2, EXOC5, NIPA1, PROM2, CELF4, CDHR1, PLCG2, NCKAP1L, ADRA1A, CAD, BTRC, ROCK1, MRPS12, KCNG3, ADAMTSL4, SF3B1, CYRIA, VARS1, NUP88, EFHD1, EHHADH, SDK1, ITSN2, FDXACB1, PMEPA1, KPTN, SPTLC1, TSKS, PREPL, PKD2, ZACN, ESPL1, NPTX1, TLL2, GBA1, GBA3, MAN2B2, RAB11FIP1, NEK4, FLG, VBP1, FHOD1, FARSA, CKMT1B, RPL7A, CFAP58, BRD2, CLK2, CNIH3, CROCC, IRS1, ZNF32, TP53BP2, RNF38, TEX101, MAP3K4, COL5A2, TJP2, SURF4, B3GAT1, RILPL2, NKX2-5, RARS2, COPA, IL34, PCDHB7, MYO18B, CD207, ANKRD44, PATJ, ITGA1, EXTL1, TBCC, AQP7, ODF2, RHCE, HIPK3, PCDH11Y, ELK4, SGCD, SLC6A17, OR4E2, MUC17, NSUN3, ANO5, UGT2B15, EHBP1, SMAD4, TTC21A, DYSF, CARM1, FERMT1, PARP15, ARFGEF2, LRBA, OR52R1, TFAP2C, NF1, ATRN, TRPV4, PARVB, HAS3, RUFY1, CD33, NOP16, CHST12, CFAP300, PDCD2L, PLD5, EMP3, RNF43, DGCR8, OR8B12, AIFM1, FMO5, TMEM94, GNB1, PLEKHA5, SRPK3, CCL24, TMEM198, FMNL3, POLR2G, IFT46, CEPT1, COX4I2, MPP2, IGF1R, CISH, PDGFRB, ZNF595, MBIP, SUGT1, NLRP2, SIAH2, COL11A1, DKK2, ATP12A, PDLIM3, SLC7A3, MAN1A1, PGBD4, CNBP, NCAPD2, PHGDH, CENPF, ACTL6A, APBB2, ZNF132, PPFIA2, CEP63, ATG2A, MOS, MTUS2, USH2A, ALOXE3, FRMPD1, NUP205, CIDEB, SPP2, EIF5, DNHD1, ATP7B, ADAMTSL3, MEFV, PARP9, MPHOSPH8, IRF2, NNT, STAC, TEX10, STC2, EIF3D, TMEM131, SLC12A5, TRPM4, TRADD, TM9SF2, CLINT1, NIBAN2, POGLUT3, MED1, PRR16, AKT3, RSPO1, PHACTR3, ZNF491, CDH22, ZNF300, EIF3F, FOLH1, RBMS2, FAM193A, CXCR2, ENGASE, GLB1L2, MCF2, TLR1, ATM, ARSA, DSCAML1, DNAH10, DOCK1, MLH3, KCNN2, SON, NLRP4, PAQR6, USP10, SPRYD3, SLCO3A1, DSP, PTPN23, MCM3AP, PCDH7, PDE4C, DOCK3, SLC13A4, ZBTB4, FHIP1B, ME3, PROX1, MANEAL, KIAA1549, TIPE2, ZNF585A, UBP1, ZNF99, TBC1D22A, SIGLEC1, ADORA3, WDCP, ABTB3, DOCK7, UGT1A10, MYO1F, KCNQ3, ABCC6, RANBP2, OR5A1, SOX17, MORN3, EYS, IFT122, TNC, OR2AK2, S100A3, LHCGR, ALPK2, ABTB2, PRPF8, WDR48, POLR1B, KIF4A, EEF2, ENPP7, RAPGEF3, CNGA2, SLC17A3, CORO1B, SNRNP200, TNPO1, NCOA6, SCAF1, GALNT2, TTC13, PBRM1, METAP1, OR51B2, BARX2, TP53, BDP1, PPWD1, ADAMTS15, DSCAM, MGAT4C, OR8K3, CDH2, TIAM2, POLK, IL31RA, PLAAT5, GPR158, PRC1, FANCM, INSYN1, SLC12A4, RYR1, ADAMTS18, UNC50, MYLK3, MTREX, CTNNB1, ARHGAP28, TPI1, ZMYND12, PIK3CA, GLYAT, ITK, CYP2R1, DND1, HTR1A, HOXC11, PLCB2, DIDO1, TBC1D8B, LIMCH1, TPCN2, CARMIL3, HSPB9, ZNF521, PRX, ATAD2B, HIVEP3, RNF125, PASD1, FASTKD5, ZNF594, CMYA5, DHX8, PHLPP1, TECPR1, NOAZFP, CATSPERG, PSG7, ACTB, BIK, RAD52, PLS1, CEP72, TRPM1, IP6K3, SNAPC4, FAT3, XAF1, FTMT, SPINK2, TAP1, P2RY1, ZNF354A, NPC1, CLMN, GPSM1, UNC45B, PRSS23, PPP1R3C, NANOG, CEP126, CHD9, BEST1, TTYH2, SPHKAP, TEK, FAM184A, TNXB, SPNS2, TREX2, MYH4, FAM180A, SPEF2, ADAM28, KCNA5, RCAN3, SLIT3, IFIH1, KIF27, PTPRK, CRTAC1, OR13C2, AHNAK, CNTN3, MYH7, TDRD5, FBXO43, MKRN3, EPHA4, PTCHD3, CLXN, GPC4, IDH2, ARID1A, MACF1, IFT140, TMEM47, PDGFC, GIMAP1, KCNA7, ZNF74, CFAP36, FBXO40, OR10J1, PCDH18, CRYZL1, PLEC, MUC2, ZNF681, KCTD7, CHSY3, NLK, CPNE4, ADAMTS12, OR2T4, ARHGAP6, SDCCAG8, ZC3HAV1, ZNF212, CCL8, ZNF485, ZNF608, SLC9A9, XRN1, RGMA, ELK1, EPHB2, OSMR, ANKRD12, ELOA2, INHBB, DLEC1, ADGRL1, HECTD1, STAC3, EPHA7, PRRT2, PLD4, COL4A5, H6PD, GDI2, DCTN1, TRPC6, CTNNA2, LRP10, KIAA1755, ARHGAP39, CPEB1, PAMR1, VCAN, LRRFIP1, PPP2CA, ASRGL1, LRIT3, KIF22, APCDD1, DNAH1, CLK4, TYW2, GP2, ZBED8, TRMT2A, KLHL4, DACH1, AOC3, FBN3, GAA, NHLRC3, NLRP12, ZNF420, ITPRIPL2, ABHD6, RBM45, OTOF, BEGAIN, CILP2, HCN1, CAND2, KIRREL3, HCN4, MAB21L1, PREX1, FIBIN, PSD, MECP2, VTA1, ZNF582, KATNIP, FZD10, RPL35A, ATP10B, FBN2, ARHGEF15, SEMA3E, TMEM53, LRCH1, MYBPC2, FCER1G, MCAM, ZNF45, CBLL2, ITPR2, MAP1B, CUBN, BRCA2, KRTAP5-3, ZKSCAN2, NIPAL3, HLA-A, ULK1, UNC13C, CENPE, ZNF536, PCDHB8, CACNA1E, FARP2, MAGEB6, SMC2, HPSE2, ZBTB17, RPS6KA2, RPH3A, USP40, HCRTR1, PSMB4, KIAA1217, PDLIM5, OR56A3, B4GALNT1, IFNGR1, SGK1, ATP2C1, AP1AR, CARD9, ACAN, SHROOM4, ZNF562, PSMA1, CXCR1, SPTA1, PLXNB1, CARD11, POMZP3, RMC1, CPO, EML1, SORCS1, TMEM131L, PRKCD, IL4R, SNTG1, MTMR12, TBC1D3F, BOC, IGLL5, SLC38A1, ARHGAP9, FLNC, PCDHB14, NUF2, MAGEL2, MAGI2, GARRE1, MYOM2, TCF4, DNAH7, DNAH2, CLCN6, POU6F2, UTRN, DRC7, NECAB1, CLSTN2, PEG10, SLC4A3, OR8I2, LMLN, IMPG1, SATB1, CRYBG1, LIPG, FBXO10, USP17L2, CCT8L2, MCM2, CTSE, FLRT2, LILRA1, SLC7A7, PAPPA2, PI15, CBLL1, TBKBP1, HTRA1, DCDC1, DCAF5, WTAP, BMP7, FBXL5, TOX2, TCERG1, INPP5J, ZNF180, OR5P2, ZC3H12A, LPA, SMYD5, BTBD3, PDCD4, CLEC4F, PACRG, RNF169, ZFHX3, PLK2, DLGAP2, PRODH2, PKNOX2, HYOU1, CABP1, GUCY2C, SLU7, TOP2B, LRRFIP2, NAIP, EXT2, SMC4, CYP21A2, GJA5, OCA2, NEK10, OXNAD1, OXCT2, MUC13, H2AP, LUZP1, BECN1, ZEB1, NNAT, SUMF2, HMCN1, GRM6, CADM2, BLOC1S3, ETS1, MINDY4, NCKAP5, RELN, EML3, MAPK8IP3, NEK9, MAGEB2, SCARA5, OSBPL11, CELF3, SYT3, GAR1, CSMD2, ADRB2, SSH1, HP, C7, C6, TLN2, ELAVL2, ZAN, LSM14B, PLEKHA8, ANKK1, CYP19A1, FLG2, CASQ2, SLF2, TRIM42, SPINK5, TUBG1, PBXIP1, CDIPT, PDAP1, GNPTG, OR7D4, PAPLN, ZSWIM3, C3, PHF3, MIOX, TMEM52, TRIOBP, DDX55, LAMA4, BEND4, HNRNPCL1, PPP1R9B, IYD, GFAP, TUFT1, MKI67, MCF2L, POTEG, LRRC17, ITGB1BP1, MYH10, PRDM11, RAB40B, SNX6, HSD17B13, OR2A14, STXBP5L, UNC5A, BRAP, ROBO2, ALDH1L1, ZMIZ2, KCNC1, RHOBTB1, C1S, XPR1, DNAJC13, COL18A1, IGF2BP2, TYRP1, GOT1, ASPA, OR2K2, NR1H3, UXS1, ZEB2, GPR4, MEF2D, LRRC8D, NEB, ALCAM, PTPRN2, KSR2, GARIN3, SECISBP2L, INPP5B, PCBP3, CKAP2L, ITPA, DHX36, ANO6, LHX2, SETD1A, TRIM37, ZNF28, FIGNL1, RP1L1, MEF2C, ZIM2, ZNF283, MPV17L2, KLHL5, MUC16, SEL1L, ZNF3, OR5H1, ZNF532, IDO1, FAT1, CLCNKA, GLI3, ARID4A, RAPSN, DNAH3, LDHAL6B, TULP3, MAK, HECW2, OXGR1, MYO9A, KCNH1, PPP1R1B, AQP10, PRMT5, DRP2, ZNF560, WAPL, UBA7, RSRC2, PRPS1L1, SGSM1, WDFY3, WAC, CYP11A1, SRL, ACLY, FBLN2, C8A, RADIL, RET, CCDC70, ZNF274, MYO5C, WNT3A, TP63, LAMA5, ATP7A, TSHZ2, SCN4A, PTCH2, GRM8, ZNF600, SOX5, SYNE1, BFSP2, XPNPEP1, ABCA1, ZC3H7A, XRCC3, B3GAT3, TBCK, DICER1, ADGRB3, CDH17, MYH1, ZNF500, UGDH, CCDC69, CYTH4, TPR, PLXNA2, TIGD5, CELF1, PLD2, NAPG, ZC3H6, RASAL3, KCNA1, CAPZA1, MYOT, VPS13C, ADGRB2, SEC31A, PHF5A, MYO5A, GPR183, LRRC7, DCUN1D4, SERPINA6, WFIKKN1, SORBS2, FASTKD1, OR2Y1, TRAT1, PCDHGA10, ANO3, TM6SF2, TMPRSS3, KIF4B, AKAP6, SOCS2, NPY1R, DCST2, FCRL1, GART, KRTAP5-8, TMEM59, CDH8, CASP1, MAGEB4, PCDHA9, XRCC1, ZNF831, CFHR5, TRAPPC14, DOCK10, SGSM3, TCF7L1, COL24A1, SI, ZDHHC5, MTR, TMPRSS11E, ELOVL4, DMBT1, RYR2, INPP4A, STEAP4, JAKMIP2, LRP1, FXR1, FANCD2, PPP1R3B, OR5M8, ERC1, NEGR1, ROS1, HLA-DRB5, PCDHA7, STOX1, NAA25, MBD4, PRKDC, OR4A47, HOXC4, DCLK3, HDAC9, LOXL1, GNAS, BCHE, PTX4, COL3A1, SLC2A10, TNRC6C, IL9R, ARHGAP21, KLF4, EPB41L4B, CYP11B1, PTPRD, PDE10A, POLR3B, CCDC190, RECQL, SPATA17, CLSTN3, DMAC2, SPART, EXOSC5, HADH, ZNF804A, ZC3HC1, LGALS1, BLTP3B, DMD, CCN4, OSBPL5, RPS6KA6, KCNT1, ATP10A, SMAD9, SLC46A3, KDM5B, SAMSN1, CRACD, PIGQ, ZNF605, GOLGA3, GPR39, WRN, SLTM, GPR156, GMPPA, SCD5, WIF1, ZNF606, ENC1, ZHX3, MYO1D, ADCY5, PREX2, BIRC2, DHRS4L2, FGD4, PGLYRP1, ATF6B, OR2M4, COG6, CYP8B1, ADAMTS7, GPSM2, PCDHB13, GNB2, ABCA12, UPK2, PHACTR1, SLC6A2, SRCIN1, ARHGAP32, NGDN, MAP3K5, CASP2, MARCO, SSX2IP, PRSS1, ADAMTS19, PTPN14, MX2, KCNC2, MRPS33, CFHR1, F5, NIBAN3, U2AF1, PMPCB, CBFA2T2, SMCHD1, FUZ, GYS1, HPX, ARK2C, EMSY, BCL11A, LRFN1, APBA2, HACE1, CR1L, IGHMBP2, COL19A1, MOCS1, GRIN3B, ZNF48, CHRM1, DYNC1I1, BARD1, MS4A3, CYB5R4, SYNE2, ZNF256, KLK15, ASS1, CEP192, TSC2, ACOT7, FREM2, ATG9A, NRXN2, PLPPR4, TIAM1, MRC1, TMEM117, TRPC7, TDP2, PCDHB15, ZNF646, H3-4, FIP1L1, ZFP28, MYBPH, KLHL34, XAB2, EIF2AK2, ANO1, GRM1, OPRK1, JOSD1, PLEKHH2, TMPRSS6, PTPRT, ACSM3, ASPM, CELSR1, LMBR1, ADGRD1, ERCC6, RIC1, ITFG2, TUT4, SUSD2, DGCR2, PDE3A, FYCO1, PPP2R1B, MREG, ZBTB16, AMBP, FSTL5, SPEN, SAMM50, OR10G2, HGFAC, SEMA3F, KRT28, ENPP4, PFKFB3, DGKQ, P2RX7, WDR44, MND1, ZNF676, KLK2, UMODL1, OR52N5, GAK, CPB1, MAST4, LARP4, NUP210, NCKAP5L, CFAP45, ARHGAP31, IFT81, TMEM26, NES, GRID1, ASPG, HAS1, C1R, ADAR, AFF3, TRHDE, SEPTIN7, ATP8B2, PPP2R1A, ABCG8, SEZ6L, ZSCAN2, GOLGA1, MAPKBP1, BMP1, F12, ESRRG, ITGA6, POM121C, PFKFB4, TRPM6, SRGAP1, IKBKB, NLRP10, ARHGAP36, EGF, AOC2, RINT1, ELMOD3, PSG6, PCDHGB1, PITPNM2, ACRBP, RAB12, PCDHGB4, VPS18, GCC2, WASF3, SLC6A18, SLC5A2, SRFBP1, TACR3, SYNPO2, SIPA1L1, KIF1A, MAP4K4, NKX2-4, CCDC43, GATAD2B, UBE2D4, AMFR, FEM1B, KDM3A, ST6GAL2, SYNRG, DSG2, RAG1, BSND, OR1J2, STAT6, ERICH6, GLMN, MCF2L2, TBC1D9, CDC37, MIB1, VSNL1, C1RL, THOC5, MUC6, HMGCR, NLRP5, HAUS5, IGF2R, P4HA1, IFT88, COL12A1, THY1, SRR, FHIT, PUS3, GABRG3, STAG2, CYP11B2, MIX23, PRELP, RCOR2, DYNC2H1, NRSN1, ANKRD42, FNDC3A, BRWD3, COLEC12, SETD2, AMPD3, ESRRA, TMEM132D, FAM135B, TMEM132E, APRT, VPS25, FLT3LG, TMTC1, PADI3, SLC6A9, NOS3, BSN, RPL36, FAT4, ABCB1, APLP2, DST, CYB5R1, TRIM46, KRT24, TMEM215, ITSN1, DBT, SCN9A, LRP4, VPS13B, PLEKHG2, PLK4, SV2A, JPH1, TBCCD1, MAP3K9, SNTB1, RDX, SCUBE1, ADAMTS3, MYO16, PASK, KLHL38, WDR90, CD81, ECT2, MFHAS1, EXTL3, DDC, DOCK2, LATS1, H2BC14, LAMA3, H2AC6, ARHGEF12, NOL7, HIF1AN, DUOX1, SLC1A4, MARK2, TNRC18, ASCC3, ASTN2, RBM27, FFAR2, ZSWIM2, SPPL2A, UBE3C, CCDC85A, PSME4, TNNI3, OPRPN, ATP5F1B, LRP6, TPM1, PCLO, ZMAT4, INSRR, FAM13B, PPRC1, AGAP1, OR6C76, PCDHAC1, CD99, ALPP, PRSS35, ZNF787, CHGA, GALNT17, TBX5, GRID2, TBC1D10A, MYLK, RBM12, LILRA2, NTRK3, NOX1, ADSS1, ZDBF2, LGR6, ARL5B, KIR3DL2, ELP1, NADSYN1, KCNA4, IL3RA, KRTAP9-3, SPEG, DGAT1, EP300, THRAP3, CACNA1B, CPNE2, GNB1L, TMPRSS11D, L1CAM, ICA1, SCN8A, LAPTM4B, TAS2R4, ZNF208, F2RL1, WDR17, SEMA6D, TECTA, NFASC, STXBP6, CCNL1, RAD51AP1, IGDCC4, NUP210L, GRIK2, SETMAR, ADGRG4, PKD1, DISP1, NOVA1, MED13L, PAH, KCNQ2, LRRN1, SLC12A2, ALG12, WNT2B, KRTAP24-1, SCN5A, OR11H6, OR2M7, RPL32, CLUL1, KLHL31, LPXN
Column: 41525_2020_159_MOESM9_ESM.xlsx-IR2_all_mutations-Supplementary_Data_8_Mutations_and_CNAs_associated_with_IR_clusters
Caption: compared the frequency of gene mutations in tumors in the two clusters (Supplementary Data **8**)  Supplementary Data 8

Genes (102): KSR2, ATM, RECQL, KLF4, EP300, BRAF, IGF2BP2, BCL11A, TNC, ARID4A, ZNF521, BRCA2, FHIT, PREX2, DGCR8, STAT6, PDGFRB, TSC2, CTNND2, WIF1, MUC16, RET, PIK3CA, ROS1, MGAM, PTPRT, PBRM1, IDH2, TP63, SETD2, SPEN, IKBKB, SETD1A, EPHA7, SMARCE1, STK11, BRCA1, ZEB1, IRS1, PPP2R1A, HOXC11, WRN, SOX17, CTNNA2, DICER1, ZFHX3, NF1, CARD11, ATR, PTPRK, AKT3, SF3B1, ARID1A, TGFBR2, MDM2, AFF3, FGFR4, FBXW7, TP53, GNAS, ARHGEF12, FBLN2, ROBO2, NTRK3, CDKN2A, CNBP, FAT4, RNF43, EXT2, IGF1R, CHEK2, GLI1, U2AF1, CTNNB1, RANBP2, PLCG2, NUF2, PGBD5, FAT1, CLTCL1, DNMT3A, GNB1, KRAS, HLA-A, LATS1, EWSR1, H1-5, BCOR, STAG2, BARD1, FANCD2, MST1R, ZBTB16, LRP1B, CSF3R, SMAD4, BCR, CDH17, PTPRD, JAK1, SGK1, ELK4
Column: 41525_2020_159_MOESM9_ESM.xlsx-IR2_mutations_cancer-Supplementary_Data_8_Mutations_and_CNAs_associated_with_IR_clusters
Caption: compared the frequency of gene mutations in tumors in the two clusters (Supplementary Data **8**)  Supplementary Data 8

Paper: PMC7733475 (part 4 of 6)
